Gene lists read by software from the paper's tables and supplementary files (Rummagene). Names were converted to human gene symbols, whatever the organism studied; row order is not kept.

Genes (15): CCNB1, KIF20A, SRC, CKAP2L, CDCA2, AURKA, TP53, CDCA3, PIMREG, RRM2, PTPRC, BUB1, SACK1D, FN1, CD8A
Column: 12672_2025_Article_4197.nxml-Table_1-Name

Paper: PMC12852533
